Gene lists read by software from the paper's tables and supplementary files (Rummagene). Names were converted to human gene symbols, whatever the organism studied; row order is not kept.

Genes (37): ANXA1, BPI, C1QTNF4, CDSN, CKM, CRHBP, ELANE, GALNT16, ID2, IGFLR1, ITGB7, KLK6, KRT6A, LAG3, MAN1A2, MICAL1, MNDA, MYBPC1, MYL3, MYL6B, MYOM2, NCF1, NPW, PADI4, PENK, PTN, PTPRU, QPCT, RAET1G, S100A8, SFRP1, SPA17, SPI1, THBS4, TRMT6, VAV3, ZRANB1
Column: nihpp-2024.06.14.24308858v1.nxml-Table_2-Unnamed_0

Paper: PMC11213068
